Paper: PMC7971900
Source: Rummagene, which extracts columns of genes from supplementary tables. Genes are given as human symbols even where the study used another organism, and not in the table's order.

Column: pcbi.1008810.s001.xlsx-Table_S1-Genes
Caption: **S1 Table**  List of candidate genes responsible for primary HLH and associated syndromes to explore their relationships with COVID-19.(XLSX)  Click here for additional data file
Genes (152): ANGPTL4 TNP1 PRTN3 IGF1 VEGFA APOH LRWD1 DNAAF3 BASP1 S100A8 NOS3 ACTG1 GSN H1-4 CEACAM1 HMOX1 TSPY1 LCP1 GPI ACTN4 ATP5IF1 TALDO1 CAMP PGD TMSB4X S100A9 MMP2 TIMP1 KDM3A AZU1 GMFG TKT GNB1 HSPA2 NRP1 HP1BP3 SPATA17 H2BC21 RUNX1 PPIA MNDA AKT1 DPYSL2 H3C13 ANXA1 H2AC12 IL6 COL1A2 PGK1 ABL2 IFIT3 SYTL4 RNASE3 HMGN2 STXBP2 FPR1 ENO1 CREM UNC13D H4C11 HGF BRDT GSTP1 HMGB2 CORO1A MAP2K2 HERC5 DEFA3 ECM1 GOLGA2 TYMP VCAM1 CXCL8 PLA2G2A VIM HRAS NRP2 PRSS1 S100A12 H4C1 COL4A2 MITF XIAP MOV10 H3-3B HSPB1 KRAS ADAM15 LARP7 VHL AKAP4 STAT1 GAPDHS DAZ1 MPO SYNJ2 FKBP15 H3C14 TNFRSF1A PRM2 COL1A1 RNFT1 LYZ CAT FCGR3B PRM1 AP3B1 LTF ELANE PPP1R16B CXCL10 RAB27A PTK2 CTSG LYST FGFR2 CAB39L MYH9 H3C15 HIF1A LSM12 CLC H2BC18 TPM2 IFITM2 G3BP1 H2AJ GREM1 BAG2 SH3BGRL3 DEFA1 KRT10 CSF3R PDXK ACTB LILRB4 NRCAM CLGN PKM CDC25C RAB8A PDCL3 THY1 ACTN1 COQ8B MMP14 CYP1B1 SPATA9 AAMP WARS1 PLAU PFN1
